Paper: PMC2935330
Source: Rummagene, which extracts columns of genes from supplementary tables. Genes are given as human symbols even where the study used another organism, and not in the table's order.

Column: v1.xml-Table_2-Sample
Genes (18): CPSF6, DHX9, DKC1, EIF3B, HNRNPK, HNRNPUL1, NONO, NPM1, NXF1, PAIP1, RBM39, RPL12, RPL13, RPL18A, RPL34, RPS17, RPS5, RPS9
